Source: Rummagene, which extracts columns of genes from supplementary tables. Genes are given as human symbols even where the study used another organism, and not in the table's order.

Genes (7): CRIM1, IL1R1, MINDY4, ATP8B4, RAB11A, DCUN1D2, FGFR2
Column: fgene-11-00503.nxml--Gene_name
Caption: The top DE circRNAs in the GCs and TCs are shown in Tables 2, **3**  Top 10 differentially expressed circRNAs in theca cells–ATP8B4RAB11AIL1R1DCUN1D2MINDY4CRIM1FGFR2

Paper: PMC7243251
